Gene lists read by software from the paper's tables and supplementary files (Rummagene). Names were converted to human gene symbols, whatever the organism studied; row order is not kept.

Genes (10): FGFR1 FGFR2 FGFR3 FGFR4 IRAK1 JAK1 JAK2 JAK3 RIPK2 TYK2
Column: 13321_2024_Article_914.nxml-Table_1-Target

Paper: PMC11566907
